Paper: PMC10746608 (part 26 of 37)
Source: Rummagene, which extracts columns of genes from supplementary tables. Genes are given as human symbols even where the study used another organism, and not in the table's order.

Column: 427_2023_709_MOESM4_ESM.xlsx-SOX2_targets_enrichment-Unnamed_380
Caption: goal, we first performed enrichment analyses on the lists of the known targets of **4**  Supplemental data file 4. GO analyses of TFs KLF4, MITF, NR3C1, and SOX2. (XLSX 2673 kb)
Genes (12): AHCYL1, AKAP12, CCNC, CTNNA1, ENPP2, GLS2, HNRNPUL1, MVB12A, MYCN, NEU4, TNFAIP3, ZNF706

Column: 427_2023_709_MOESM4_ESM.xlsx-SOX2_targets_enrichment-Unnamed_381
Caption: goal, we first performed enrichment analyses on the lists of the known targets of **4**  Supplemental data file 4. GO analyses of TFs KLF4, MITF, NR3C1, and SOX2. (XLSX 2673 kb)
Genes (12): AKAP13, ARSJ, CCNE1, CTNNA2, ENPP1, GNG8, HDAC1, LAMC1, LPGAT1, PCBP4, SOX2, TBL1XR1

Column: 427_2023_709_MOESM4_ESM.xlsx-SOX2_targets_enrichment-Unnamed_382
Caption: goal, we first performed enrichment analyses on the lists of the known targets of **4**  Supplemental data file 4. GO analyses of TFs KLF4, MITF, NR3C1, and SOX2. (XLSX 2673 kb)
Genes (12): CMAS, DKC1, ENPP3, GEMIN6, LMNB2, PPP3CA, SRSF1, STC2, TBL1X, TP53AIP1, VHL, ZNF704

Column: 427_2023_709_MOESM4_ESM.xlsx-SOX2_targets_enrichment-Unnamed_383
Caption: goal, we first performed enrichment analyses on the lists of the known targets of **4**  Supplemental data file 4. GO analyses of TFs KLF4, MITF, NR3C1, and SOX2. (XLSX 2673 kb)
Genes (11): CDC23, CERK, CXXC1, DMRT1, ENPP6, H2BC9, HLTF, RRM1, SEC61A1, SUFU, ZNF703

Column: 427_2023_709_MOESM4_ESM.xlsx-SOX2_targets_enrichment-Unnamed_384
Caption: goal, we first performed enrichment analyses on the lists of the known targets of **4**  Supplemental data file 4. GO analyses of TFs KLF4, MITF, NR3C1, and SOX2. (XLSX 2673 kb)
Genes (11): ACAA1, ACSM3, CALB1, DPH3, GEMIN7, GNRHR, SCD5, TAF15, TP53BP2, TRIM28, U2AF1

Column: 427_2023_709_MOESM4_ESM.xlsx-SOX2_targets_enrichment-Unnamed_385
Caption: goal, we first performed enrichment analyses on the lists of the known targets of **4**  Supplemental data file 4. GO analyses of TFs KLF4, MITF, NR3C1, and SOX2. (XLSX 2673 kb)
Genes (12): GALNT3, H2BC3, HIVEP3, HPSE2, KRT13, MAN1A2, MASP2, MLLT3, PPP2R1B, RAC2, SBF2, ST8SIA4

Column: 427_2023_709_MOESM4_ESM.xlsx-SOX2_targets_enrichment-Unnamed_386
Caption: goal, we first performed enrichment analyses on the lists of the known targets of **4**  Supplemental data file 4. GO analyses of TFs KLF4, MITF, NR3C1, and SOX2. (XLSX 2673 kb)
Genes (11): APOE, ENPP7, H2BC5, HDAC9, KRT12, MLEC, MUC13, NUP62, PITPNB, PPP2R1A, TAF12

Column: 427_2023_709_MOESM4_ESM.xlsx-SOX2_targets_enrichment-Unnamed_387
Caption: goal, we first performed enrichment analyses on the lists of the known targets of **4**  Supplemental data file 4. GO analyses of TFs KLF4, MITF, NR3C1, and SOX2. (XLSX 2673 kb)
Genes (11): AP2B1, APOE, BANP, CCNC, CCR6, CDC26, EGF, HDAC6, RAF1, TPTE2, VCPKMT

Column: 427_2023_709_MOESM4_ESM.xlsx-SOX2_targets_enrichment-Unnamed_388
Caption: goal, we first performed enrichment analyses on the lists of the known targets of **4**  Supplemental data file 4. GO analyses of TFs KLF4, MITF, NR3C1, and SOX2. (XLSX 2673 kb)
Genes (12): ACOT13, CHEK2, CTSD, DDX6, DPH7, GBA2, H2BC5, HDAC7, MAN1A1, NR6A1, TAF13, WWTR1

Column: 427_2023_709_MOESM4_ESM.xlsx-SOX2_targets_enrichment-Unnamed_389
Caption: goal, we first performed enrichment analyses on the lists of the known targets of **4**  Supplemental data file 4. GO analyses of TFs KLF4, MITF, NR3C1, and SOX2. (XLSX 2673 kb)
Genes (11): CDC27, FIP1L1, GALNT1, GALNT9, GIT1, HS6ST1, KRT17, PSMD11, SDHD, SURF1, TP53BP1

Column: 427_2023_709_MOESM4_ESM.xlsx-SOX2_targets_enrichment-Unnamed_390
Caption: goal, we first performed enrichment analyses on the lists of the known targets of **4**  Supplemental data file 4. GO analyses of TFs KLF4, MITF, NR3C1, and SOX2. (XLSX 2673 kb)
Genes (12): APOB, CCR3, CHEK1, GALNT8, HS6ST2, KRT14, PRPF8, SDHB, SSRP1, U2AF2, YES1, YTHDC2

Column: 427_2023_709_MOESM4_ESM.xlsx-SOX2_targets_enrichment-Unnamed_391
Caption: goal, we first performed enrichment analyses on the lists of the known targets of **4**  Supplemental data file 4. GO analyses of TFs KLF4, MITF, NR3C1, and SOX2. (XLSX 2673 kb)
Genes (12): ARSD, ATP6AP2, CTNNB1, GADD45A, GALNS, HS6ST3, MAGOH, NUP160, OXGR1, PLA2G15, RBBP5, TCF7

Column: 427_2023_709_MOESM4_ESM.xlsx-SOX2_targets_enrichment-Unnamed_392
Caption: goal, we first performed enrichment analyses on the lists of the known targets of **4**  Supplemental data file 4. GO analyses of TFs KLF4, MITF, NR3C1, and SOX2. (XLSX 2673 kb)
Genes (12): CACNA1C, DARS2, EPC1, FOXA2, NDEL1, PNP, RPIA, SHPK, SMARCA2, SPTBN1, TP53INP1, ZFP36L1

Column: 427_2023_709_MOESM4_ESM.xlsx-SOX2_targets_enrichment-Unnamed_393
Caption: goal, we first performed enrichment analyses on the lists of the known targets of **4**  Supplemental data file 4. GO analyses of TFs KLF4, MITF, NR3C1, and SOX2. (XLSX 2673 kb)
Genes (12): CLCN6, FLAD1, NCOA1, NEUROG3, PEX2, PLA2G10, POLR2E, SLC1A5, SNRPD3, SPTBN2, TPX2, UBB

Column: 427_2023_709_MOESM4_ESM.xlsx-SOX2_targets_enrichment-Unnamed_394
Caption: goal, we first performed enrichment analyses on the lists of the known targets of **4**  Supplemental data file 4. GO analyses of TFs KLF4, MITF, NR3C1, and SOX2. (XLSX 2673 kb)
Genes (12): ARHGAP35, ATM, BSG, CTSA, DPEP1, EEF1G, GALE, NCOA2, RASGRP1, RBBP7, SOX9, UBC

Column: 427_2023_709_MOESM4_ESM.xlsx-SOX2_targets_enrichment-Unnamed_395
Caption: goal, we first performed enrichment analyses on the lists of the known targets of **4**  Supplemental data file 4. GO analyses of TFs KLF4, MITF, NR3C1, and SOX2. (XLSX 2673 kb)
Genes (12): CALM1, CCNA2, CCND3, CSF2RA, DPEP3, NTNG2, PDK4, REST, SKP2, SMAD2, SYK, ZNF621

Column: 427_2023_709_MOESM4_ESM.xlsx-SOX2_targets_enrichment-Unnamed_396
Caption: goal, we first performed enrichment analyses on the lists of the known targets of **4**  Supplemental data file 4. GO analyses of TFs KLF4, MITF, NR3C1, and SOX2. (XLSX 2673 kb)
Genes (12): CYP24A1, NCOA3, NNMT, NUS1, PDK3, POU2F1, RCN1, RFFL, SCN9A, TP63, TP73, ZFP36L2

Column: 427_2023_709_MOESM4_ESM.xlsx-SOX2_targets_enrichment-Unnamed_397
Caption: goal, we first performed enrichment analyses on the lists of the known targets of **4**  Supplemental data file 4. GO analyses of TFs KLF4, MITF, NR3C1, and SOX2. (XLSX 2673 kb)
Genes (12): COX7B, E2F6, GAB2, GLB1, GLUL, NRTN, PSMD11, SMAD3, TMEM243, VCAN, XRCC4, ZFP1

Column: 427_2023_709_MOESM4_ESM.xlsx-SOX2_targets_enrichment-Unnamed_398
Caption: goal, we first performed enrichment analyses on the lists of the known targets of **4**  Supplemental data file 4. GO analyses of TFs KLF4, MITF, NR3C1, and SOX2. (XLSX 2673 kb)
Genes (12): CAPN1, CITED1, CNKSR2, COX16, DPP4, ERCC2, PDK1, POLR2J, RUNX3, ST8SIA1, UBE2R2, VDR

Column: 427_2023_709_MOESM4_ESM.xlsx-SOX2_targets_enrichment-Unnamed_399
Caption: goal, we first performed enrichment analyses on the lists of the known targets of **4**  Supplemental data file 4. GO analyses of TFs KLF4, MITF, NR3C1, and SOX2. (XLSX 2673 kb)
Genes (12): ARSA, CACNA1A, CBX3, CITED2, E2F8, GAL, GRK5, IL6R, NUP35, RUNX2, ST8SIA2, VGF

Column: 427_2023_709_MOESM4_ESM.xlsx-SOX2_targets_enrichment-Unnamed_400
Caption: goal, we first performed enrichment analyses on the lists of the known targets of **4**  Supplemental data file 4. GO analyses of TFs KLF4, MITF, NR3C1, and SOX2. (XLSX 2673 kb)
Genes (12): ALG8, CACNA1D, CNOT10, HNF4G, MAN2A1, NR5A2, PEX5, RAB27B, RUNX1, SH3GL2, SMARCE1, SUGT1

Column: 427_2023_709_MOESM4_ESM.xlsx-SOX2_targets_enrichment-Unnamed_401
Caption: goal, we first performed enrichment analyses on the lists of the known targets of **4**  Supplemental data file 4. GO analyses of TFs KLF4, MITF, NR3C1, and SOX2. (XLSX 2673 kb)
Genes (12): ATP6V1G1, BRCA1, CACNA1C, H2BC12L, KIT, KRT6B, MVD, RRAGA, SSB, STAM, TAF4, UBC

Column: 427_2023_709_MOESM4_ESM.xlsx-SOX2_targets_enrichment-Unnamed_402
Caption: goal, we first performed enrichment analyses on the lists of the known targets of **4**  Supplemental data file 4. GO analyses of TFs KLF4, MITF, NR3C1, and SOX2. (XLSX 2673 kb)
Genes (12): ARHGEF3, BST1, CPT1A, CTSV, EIF2S1, FUT2, KRT6A, OTUB1, PMAIP1, RPL5, TXNRD1, ZNF718

Column: 427_2023_709_MOESM4_ESM.xlsx-SOX2_targets_enrichment-Unnamed_403
Caption: goal, we first performed enrichment analyses on the lists of the known targets of **4**  Supplemental data file 4. GO analyses of TFs KLF4, MITF, NR3C1, and SOX2. (XLSX 2673 kb)
Genes (12): ARHGEF4, COX7C, DCTN6, EOMES, NDUFV2, NUP160, RPL30, RPRD2, RRAGC, SMAD7, ST6GAL1, STAG2

Column: 427_2023_709_MOESM4_ESM.xlsx-SOX2_targets_enrichment-Unnamed_404
Caption: goal, we first performed enrichment analyses on the lists of the known targets of **4**  Supplemental data file 4. GO analyses of TFs KLF4, MITF, NR3C1, and SOX2. (XLSX 2673 kb)
Genes (12): ALG9, ARHGEF1, CTSL, DCTN2, KRTAP13-1, NR4A2, PLD3, RPL3, RRAGD, SMAD3, TBX5, VNN1

Column: 427_2023_709_MOESM4_ESM.xlsx-SOX2_targets_enrichment-Unnamed_405
Caption: goal, we first performed enrichment analyses on the lists of the known targets of **4**  Supplemental data file 4. GO analyses of TFs KLF4, MITF, NR3C1, and SOX2. (XLSX 2673 kb)
Genes (12): ACACA, ALG6, COX8A, DSCAM, FBXL3, GOSR2, KIF2C, MAML2, PAN3, PTCH1, TNRC6C, ZNF711

Column: 427_2023_709_MOESM4_ESM.xlsx-SOX2_targets_enrichment-Unnamed_406
Caption: goal, we first performed enrichment analyses on the lists of the known targets of **4**  Supplemental data file 4. GO analyses of TFs KLF4, MITF, NR3C1, and SOX2. (XLSX 2673 kb)
Genes (12): AANAT, ACSL1, CALR, DBN1, EIF2S3, KLHL21, KRTAP13-4, MAT2B, MYO1E, PRMT6, WIPF1, ZNF710

Column: 427_2023_709_MOESM4_ESM.xlsx-SOX2_targets_enrichment-Unnamed_407
Caption: goal, we first performed enrichment analyses on the lists of the known targets of **4**  Supplemental data file 4. GO analyses of TFs KLF4, MITF, NR3C1, and SOX2. (XLSX 2673 kb)
Genes (12): ASB17, CALM1, CYP11A1, DNAJC13, KRTAP13-3, MCCC1, NR4A3, PINK1, PRMT5, RPL31, TP53, YAP1

Column: 427_2023_709_MOESM4_ESM.xlsx-SOX2_targets_enrichment-Unnamed_408
Caption: goal, we first performed enrichment analyses on the lists of the known targets of **4**  Supplemental data file 4. GO analyses of TFs KLF4, MITF, NR3C1, and SOX2. (XLSX 2673 kb)
Genes (12): ALG2, ASB18, CNOT11, DYNC1I2, FBXL7, FUT9, PARP1, RAD50, SMAD5, SPINK5, WIPF2, ZFPM1

Column: 427_2023_709_MOESM4_ESM.xlsx-SOX2_targets_enrichment-Unnamed_409
Caption: goal, we first performed enrichment analyses on the lists of the known targets of **4**  Supplemental data file 4. GO analyses of TFs KLF4, MITF, NR3C1, and SOX2. (XLSX 2673 kb)
Genes (12): ACSL6, ADAM10, DHRS7B, IL2, KCTD15, POLR3A, RAMP3, RNF2, RPL34, SRPRB, TOP2A, TOP3A

Column: 427_2023_709_MOESM4_ESM.xlsx-SOX2_targets_enrichment-Unnamed_410
Caption: goal, we first performed enrichment analyses on the lists of the known targets of **4**  Supplemental data file 4. GO analyses of TFs KLF4, MITF, NR3C1, and SOX2. (XLSX 2673 kb)
Genes (12): ALG3, AURKB, CAB39, FOXG1, GPAA1, KAZN, NDUFV2, NR4A2, NR5A2, POLR3B, SLC4A1, THRB

Column: 427_2023_709_MOESM4_ESM.xlsx-SOX2_targets_enrichment-Unnamed_411
Caption: goal, we first performed enrichment analyses on the lists of the known targets of **4**  Supplemental data file 4. GO analyses of TFs KLF4, MITF, NR3C1, and SOX2. (XLSX 2673 kb)
Genes (12): AURKA, CSTF3, ENO1, IL6, KIT, KRT77, MOGAT2, MORC2, NOXO1, TALDO1, THRA, ZNF616

Column: 427_2023_709_MOESM4_ESM.xlsx-SOX2_targets_enrichment-Unnamed_412
Caption: goal, we first performed enrichment analyses on the lists of the known targets of **4**  Supplemental data file 4. GO analyses of TFs KLF4, MITF, NR3C1, and SOX2. (XLSX 2673 kb)
Genes (12): ABCA12, ACSL5, CAND1, CETN2, CHD9, CSTF2, NDUFV1, POLR3E, POU3F1, PRKX, SGK1, TRPV6

Column: 427_2023_709_MOESM4_ESM.xlsx-SOX2_targets_enrichment-Unnamed_413
Caption: goal, we first performed enrichment analyses on the lists of the known targets of **4**  Supplemental data file 4. GO analyses of TFs KLF4, MITF, NR3C1, and SOX2. (XLSX 2673 kb)
Genes (12): BHLHE40, COX10, GNAI1, GNG2, HSPB1, MOGAT1, MOGS, POU3F2, RPL9, TGFA, YAP1, ZNF613

Column: 427_2023_709_MOESM4_ESM.xlsx-SOX2_targets_enrichment-Unnamed_414
Caption: goal, we first performed enrichment analyses on the lists of the known targets of **4**  Supplemental data file 4. GO analyses of TFs KLF4, MITF, NR3C1, and SOX2. (XLSX 2673 kb)
Genes (12): ADAR, BRIP1, CTSZ, CYP39A1, DOK2, EEFSEC, GNAI2, POLR3G, RAB40B, RXFP1, UBE2N, ZNF3

Column: 427_2023_709_MOESM4_ESM.xlsx-SOX2_targets_enrichment-Unnamed_415
Caption: goal, we first performed enrichment analyses on the lists of the known targets of **4**  Supplemental data file 4. GO analyses of TFs KLF4, MITF, NR3C1, and SOX2. (XLSX 2673 kb)
Genes (12): BRWD1, COL4A2, COX5A, GGT5, INPP4B, NR2E1, OTUD7A, PGRMC2, RPL7, TNKS2, TNRC6A, ZNF706

Column: 427_2023_709_MOESM4_ESM.xlsx-SOX2_targets_enrichment-Unnamed_416
Caption: goal, we first performed enrichment analyses on the lists of the known targets of **4**  Supplemental data file 4. GO analyses of TFs KLF4, MITF, NR3C1, and SOX2. (XLSX 2673 kb)
Genes (11): BTD, DOK5, GJA1, GNG4, OTUD7B, PCBP4, PRNP, RERE, RXRA, TNRC6B, YBX1

Column: 427_2023_709_MOESM4_ESM.xlsx-SOX2_targets_enrichment-Unnamed_417
Caption: goal, we first performed enrichment analyses on the lists of the known targets of **4**  Supplemental data file 4. GO analyses of TFs KLF4, MITF, NR3C1, and SOX2. (XLSX 2673 kb)
Genes (12): CCNH, COL4A1, DOCK5, ELAVL1, MYC, PCSK9, PDHA2, SAMM50, SUCLG2, TBL1X, TDG, ZNF704

Column: 427_2023_709_MOESM4_ESM.xlsx-SOX2_targets_enrichment-Unnamed_418
Caption: goal, we first performed enrichment analyses on the lists of the known targets of **4**  Supplemental data file 4. GO analyses of TFs KLF4, MITF, NR3C1, and SOX2. (XLSX 2673 kb)
Genes (12): AP1S2, BRCA1, CCNC, CXCL8, LAP3, MAN1C1, OS9, PDHA1, RXRG, SNAPC5, TBL1XR1, ZNF703

Column: 427_2023_709_MOESM4_ESM.xlsx-SOX2_targets_enrichment-Unnamed_419
Caption: goal, we first performed enrichment analyses on the lists of the known targets of **4**  Supplemental data file 4. GO analyses of TFs KLF4, MITF, NR3C1, and SOX2. (XLSX 2673 kb)
Genes (12): ALDH7A1, COL4A3, CSTF1, CYP1B1, GNG8, GPC5, IDE, NVL, SEC61A1, SOX2, VDR, ZNF585A

Column: 427_2023_709_MOESM4_ESM.xlsx-SOX2_targets_enrichment-Unnamed_420
Caption: goal, we first performed enrichment analyses on the lists of the known targets of **4**  Supplemental data file 4. GO analyses of TFs KLF4, MITF, NR3C1, and SOX2. (XLSX 2673 kb)
Genes (12): AP1S3, ATP6V1G3, CAV1, CDS1, COL4A5, DOCK8, MAGT1, SNAPC1, TP53AIP1, TP53BP2, UBL4A, VHL

Column: 427_2023_709_MOESM4_ESM.xlsx-SOX2_targets_enrichment-Unnamed_421
Caption: goal, we first performed enrichment analyses on the lists of the known targets of **4**  Supplemental data file 4. GO analyses of TFs KLF4, MITF, NR3C1, and SOX2. (XLSX 2673 kb)
Genes (12): ARFGEF2, CDC23, DHX38, EPS15, GCDH, NPM1, PLEK, PPP3CA, PSMD11, RPL37, SLC52A2, SNAPC3

Column: 427_2023_709_MOESM4_ESM.xlsx-SOX2_targets_enrichment-Unnamed_422
Caption: goal, we first performed enrichment analyses on the lists of the known targets of **4**  Supplemental data file 4. GO analyses of TFs KLF4, MITF, NR3C1, and SOX2. (XLSX 2673 kb)
Genes (12): ACTR1A, ARHGEF28, GALNT6, HIVEP3, MAOB, NFYA, NUP62, RXRG, SLC2A3, SLC52A3, TRIM28, VPS36

Column: 427_2023_709_MOESM4_ESM.xlsx-SOX2_targets_enrichment-Unnamed_423
Caption: goal, we first performed enrichment analyses on the lists of the known targets of **4**  Supplemental data file 4. GO analyses of TFs KLF4, MITF, NR3C1, and SOX2. (XLSX 2673 kb)
Genes (12): APOE, CD55, MAOA, MBTPS1, NFYB, PKD2, PPP2R1B, QDPR, RPL39, TCF7, TGIF1, UIMC1

Column: 427_2023_709_MOESM4_ESM.xlsx-SOX2_targets_enrichment-Unnamed_424
Caption: goal, we first performed enrichment analyses on the lists of the known targets of **4**  Supplemental data file 4. GO analyses of TFs KLF4, MITF, NR3C1, and SOX2. (XLSX 2673 kb)
Genes (12): BANP, BCAP31, CASP9, GAD1, GALNT5, GCLC, PEX11A, PPP2R1A, PSEN2, TBP, TMED3, VPS39

Column: 427_2023_709_MOESM4_ESM.xlsx-SOX2_targets_enrichment-Unnamed_425
Caption: goal, we first performed enrichment analyses on the lists of the known targets of **4**  Supplemental data file 4. GO analyses of TFs KLF4, MITF, NR3C1, and SOX2. (XLSX 2673 kb)
Genes (12): CACNA1D, CASP3, CDC26, GABBR2, GAD2, GALNT3, GNAQ, MUC13, PIK3R3, TGIF2, VPS18, WWTR1

Column: 427_2023_709_MOESM4_ESM.xlsx-SOX2_targets_enrichment-Unnamed_426
Caption: goal, we first performed enrichment analyses on the lists of the known targets of **4**  Supplemental data file 4. GO analyses of TFs KLF4, MITF, NR3C1, and SOX2. (XLSX 2673 kb)
Genes (12): AKR1C3, CACNA1C, CHEK2, COX6C, GALNT2, GNB2, GNPNAT1, MGST2, NCBP1, PDE4B, SURF1, TAAR8

Column: 427_2023_709_MOESM4_ESM.xlsx-SOX2_targets_enrichment-Unnamed_427
Caption: goal, we first performed enrichment analyses on the lists of the known targets of **4**  Supplemental data file 4. GO analyses of TFs KLF4, MITF, NR3C1, and SOX2. (XLSX 2673 kb)
Genes (12): CDC27, EFNA5, GALNT1, GNAS, H2AZ1, KLF13, MIB2, MLH1, PIK3R2, RAB8B, RPL21, YES1

Column: 427_2023_709_MOESM4_ESM.xlsx-SOX2_targets_enrichment-Unnamed_428
Caption: goal, we first performed enrichment analyses on the lists of the known targets of **4**  Supplemental data file 4. GO analyses of TFs KLF4, MITF, NR3C1, and SOX2. (XLSX 2673 kb)
Genes (12): ATP5PD, ATP6AP2, CHEK1, CYCS, EFNA4, GADD45A, H2AX, NCOA1, TAAR6, TNIP1, VEGFA, VEGFC

Column: 427_2023_709_MOESM4_ESM.xlsx-SOX2_targets_enrichment-Unnamed_429
Caption: goal, we first performed enrichment analyses on the lists of the known targets of **4**  Supplemental data file 4. GO analyses of TFs KLF4, MITF, NR3C1, and SOX2. (XLSX 2673 kb)
Genes (12): AP2B1, DARS2, DEGS2, GLB1, INTS2, KRT40, MAGOH, PIK3R1, RPL23, SBSPON, TBC1D8, TJP1

Column: 427_2023_709_MOESM4_ESM.xlsx-SOX2_targets_enrichment-Unnamed_430
Caption: goal, we first performed enrichment analyses on the lists of the known targets of **4**  Supplemental data file 4. GO analyses of TFs KLF4, MITF, NR3C1, and SOX2. (XLSX 2673 kb)
Genes (12): ARAP2, EFNB2, EPC1, GNB5, LIAS, MYO9A, NCOA2, NR6A1, RPL22, RPS3A, SMARCA2, TNIP3

Column: 427_2023_709_MOESM4_ESM.xlsx-SOX2_targets_enrichment-Unnamed_431
Caption: goal, we first performed enrichment analyses on the lists of the known targets of **4**  Supplemental data file 4. GO analyses of TFs KLF4, MITF, NR3C1, and SOX2. (XLSX 2673 kb)
Genes (12): ASB8, EEF1G, GCLM, GPAM, HUS1, PLAUR, SDCBP, SNRPD3, TMED9, TPX2, UGCG, VEGFA

Column: 427_2023_709_MOESM4_ESM.xlsx-SOX2_targets_enrichment-Unnamed_432
Caption: goal, we first performed enrichment analyses on the lists of the known targets of **4**  Supplemental data file 4. GO analyses of TFs KLF4, MITF, NR3C1, and SOX2. (XLSX 2673 kb)
Genes (12): ARHGEF18, ASB9, ATM, COX20, EFNB3, H2BC15, MIB1, NEU4, PARP1, SOX9, TAAR5, TTC5

Column: 427_2023_709_MOESM4_ESM.xlsx-SOX2_targets_enrichment-Unnamed_433
Caption: goal, we first performed enrichment analyses on the lists of the known targets of **4**  Supplemental data file 4. GO analyses of TFs KLF4, MITF, NR3C1, and SOX2. (XLSX 2673 kb)
Genes (12): CCNG1, FKBP1A, GNG10, H2BC14, INTS6, NUP35, OLIG2, PRKCA, SKP2, TNFAIP8, TUBB, UBB

Column: 427_2023_709_MOESM4_ESM.xlsx-SOX2_targets_enrichment-Unnamed_434
Caption: goal, we first performed enrichment analyses on the lists of the known targets of **4**  Supplemental data file 4. GO analyses of TFs KLF4, MITF, NR3C1, and SOX2. (XLSX 2673 kb)
Genes (12): ADGRG6, ASB4, ATG14, CALM1, CHD9, KITLG, PPCS, PPP2R5C, PRMT3, RRN3, TCEA1, TP63

Column: 427_2023_709_MOESM4_ESM.xlsx-SOX2_targets_enrichment-Unnamed_435
Caption: goal, we first performed enrichment analyses on the lists of the known targets of **4**  Supplemental data file 4. GO analyses of TFs KLF4, MITF, NR3C1, and SOX2. (XLSX 2673 kb)
Genes (12): ANO8, ARSJ, ASB5, CTNNB1, DKK1, H2BC17, INTS9, PRKCSH, TGFBR2, UBC, XK, ZFP1

Column: 427_2023_709_MOESM4_ESM.xlsx-SOX2_targets_enrichment-Unnamed_436
Caption: goal, we first performed enrichment analyses on the lists of the known targets of **4**  Supplemental data file 4. GO analyses of TFs KLF4, MITF, NR3C1, and SOX2. (XLSX 2673 kb)
Genes (12): ASB1, COMMD3, DKK2, FGR, GPAM, H2BC11, MTR, MYH14, RUNX3, SI, TP73, ZNF354A

Column: 427_2023_709_MOESM4_ESM.xlsx-SOX2_targets_enrichment-Unnamed_437
Caption: goal, we first performed enrichment analyses on the lists of the known targets of **4**  Supplemental data file 4. GO analyses of TFs KLF4, MITF, NR3C1, and SOX2. (XLSX 2673 kb)
Genes (12): ACOXL, ATP5F1D, COMMD7, COX7B, H2BC13, LELP1, NEDD4, NUP93, RPL5, RUNX2, SFPQ, ZNF354C

Column: 427_2023_709_MOESM4_ESM.xlsx-SOX2_targets_enrichment-Unnamed_438
Caption: goal, we first performed enrichment analyses on the lists of the known targets of **4**  Supplemental data file 4. GO analyses of TFs KLF4, MITF, NR3C1, and SOX2. (XLSX 2673 kb)
Genes (12): CITED1, CYP26B1, DDAH1, DYNC1LI1, H2BC12, INPP5J, MYH10, PRDM7, RENBP, RPL30, RUNX1, TACC3

Column: 427_2023_709_MOESM4_ESM.xlsx-SOX2_targets_enrichment-Unnamed_439
Caption: goal, we first performed enrichment analyses on the lists of the known targets of **4**  Supplemental data file 4. GO analyses of TFs KLF4, MITF, NR3C1, and SOX2. (XLSX 2673 kb)
Genes (12): B4GALNT1, CA3, CITED2, COMMD4, DYNC1LI2, IFNG, MAD2L1, NR2C2, PRDM1, RPL3, RRAGA, WNT4

Column: 427_2023_709_MOESM4_ESM.xlsx-SOX2_targets_enrichment-Unnamed_440
Caption: goal, we first performed enrichment analyses on the lists of the known targets of **4**  Supplemental data file 4. GO analyses of TFs KLF4, MITF, NR3C1, and SOX2. (XLSX 2673 kb)
Genes (12): ASL, CA2, INTS10, KLB, NHLRC1, NR3C1, NXF1, RHOA, RPL31, SMAD2, THRAP3, ZNF718

Column: 427_2023_709_MOESM4_ESM.xlsx-SOX2_targets_enrichment-Unnamed_441
Caption: goal, we first performed enrichment analyses on the lists of the known targets of **4**  Supplemental data file 4. GO analyses of TFs KLF4, MITF, NR3C1, and SOX2. (XLSX 2673 kb)
Genes (12): APOE, CA4, FOXA1, HNF4G, IRF1, NR3C2, PRNP, RNF144A, RPL27, RRAGC, TAF1B, TRRAP

Column: 427_2023_709_MOESM4_ESM.xlsx-SOX2_targets_enrichment-Unnamed_442
Caption: goal, we first performed enrichment analyses on the lists of the known targets of **4**  Supplemental data file 4. GO analyses of TFs KLF4, MITF, NR3C1, and SOX2. (XLSX 2673 kb)
Genes (12): APOB, BRCA1, CCND3, MAML3, NR5A2, NUP62, RASA1, RPL34, RRAGD, SH3GL3, SMAD3, ZNF286A

Column: 427_2023_709_MOESM4_ESM.xlsx-SOX2_targets_enrichment-Unnamed_443
Caption: goal, we first performed enrichment analyses on the lists of the known targets of **4**  Supplemental data file 4. GO analyses of TFs KLF4, MITF, NR3C1, and SOX2. (XLSX 2673 kb)
Genes (12): A2M, B3GNT7, BLVRB, CA6, CCND1, CNTN6, CTSV, RPL29, SMC5, TAF12, TFAM, WWC1

Column: 427_2023_709_MOESM4_ESM.xlsx-SOX2_targets_enrichment-Unnamed_444
Caption: goal, we first performed enrichment analyses on the lists of the known targets of **4**  Supplemental data file 4. GO analyses of TFs KLF4, MITF, NR3C1, and SOX2. (XLSX 2673 kb)
Genes (12): ARID2, ARSD, BUB1B, COX7C, DCAF5, EAPP, GAN, MSN, RPL28, UQCRFS1, ZNF184, ZNF711

Column: 427_2023_709_MOESM4_ESM.xlsx-SOX2_targets_enrichment-Unnamed_445
Caption: goal, we first performed enrichment analyses on the lists of the known targets of **4**  Supplemental data file 4. GO analyses of TFs KLF4, MITF, NR3C1, and SOX2. (XLSX 2673 kb)
Genes (12): ARSL, BMP4, CA9, CANX, CTSL, IL9R, LMO1, PRDM1, TAF13, TPGS1, VPS28, ZNF710

Column: 427_2023_709_MOESM4_ESM.xlsx-SOX2_targets_enrichment-Unnamed_446
Caption: goal, we first performed enrichment analyses on the lists of the known targets of **4**  Supplemental data file 4. GO analyses of TFs KLF4, MITF, NR3C1, and SOX2. (XLSX 2673 kb)
Genes (12): BCKDHA, CNKSR3, DCAF4, DECR1, DLG1, GNE, IRF9, MSX2, PCF11, TP53, TTF2, ZNF180

Column: 427_2023_709_MOESM4_ESM.xlsx-SOX2_targets_enrichment-Unnamed_447
Caption: goal, we first performed enrichment analyses on the lists of the known targets of **4**  Supplemental data file 4. GO analyses of TFs KLF4, MITF, NR3C1, and SOX2. (XLSX 2673 kb)
Genes (12): B4GALT5, COX8A, HS3ST3B1, LIN28A, LMO2, NR3C1, PCK2, POM121, RPL9, SSRP1, WAC, ZFPM1

Column: 427_2023_709_MOESM4_ESM.xlsx-SOX2_targets_enrichment-Unnamed_448
Caption: goal, we first performed enrichment analyses on the lists of the known targets of **4**  Supplemental data file 4. GO analyses of TFs KLF4, MITF, NR3C1, and SOX2. (XLSX 2673 kb)
Genes (12): B3GNT2, CARM1, CTBP2, CTSA, FES, H2BC15, IGF1R, KCTD1, KCTD15, PDPK1, PRMT6, RPL7

Column: 427_2023_709_MOESM4_ESM.xlsx-SOX2_targets_enrichment-Unnamed_449
Caption: goal, we first performed enrichment analyses on the lists of the known targets of **4**  Supplemental data file 4. GO analyses of TFs KLF4, MITF, NR3C1, and SOX2. (XLSX 2673 kb)
Genes (12): ERCC2, FAM20C, FOXG1, KCTD6, MAPKAP1, MYF6, PCMT1, PLA2G4E, PRMT5, RGS18, RGS4, TGDS

Column: 427_2023_709_MOESM4_ESM.xlsx-SOX2_targets_enrichment-Unnamed_450
Caption: goal, we first performed enrichment analyses on the lists of the known targets of **4**  Supplemental data file 4. GO analyses of TFs KLF4, MITF, NR3C1, and SOX2. (XLSX 2673 kb)
Genes (12): ABHD14B, CCND3, CCNE2, CNTN2, CSTF3, H2BC14, MYC, NEDD4L, NUP35, PARP1, ST8SIA1, VWA1

Column: 427_2023_709_MOESM4_ESM.xlsx-SOX2_targets_enrichment-Unnamed_451
Caption: goal, we first performed enrichment analyses on the lists of the known targets of **4**  Supplemental data file 4. GO analyses of TFs KLF4, MITF, NR3C1, and SOX2. (XLSX 2673 kb)
Genes (12): CCNE1, CFP, CSTF2, ERCC6, FAM20A, FGF13, GNG12, PLA2G4A, RALB, RGS3, RPL37, TOP3A

Column: 427_2023_709_MOESM4_ESM.xlsx-SOX2_targets_enrichment-Unnamed_452
Caption: goal, we first performed enrichment analyses on the lists of the known targets of **4**  Supplemental data file 4. GO analyses of TFs KLF4, MITF, NR3C1, and SOX2. (XLSX 2673 kb)
Genes (12): ACADSB, CCND1, FANCD2, FGF10, GNS, H2BC11, NFRKB, NR5A2, RAB7B, TAF4, TGFA, VCAN

Column: 427_2023_709_MOESM4_ESM.xlsx-SOX2_targets_enrichment-Unnamed_453
Caption: goal, we first performed enrichment analyses on the lists of the known targets of **4**  Supplemental data file 4. GO analyses of TFs KLF4, MITF, NR3C1, and SOX2. (XLSX 2673 kb)
Genes (12): ANAPC10, BRIP1, CCRL2, CYP26C1, FGFR1, GNG11, KIT, MATN3, RBMX, RGS16, RPL39, TBL1XR1

Column: 427_2023_709_MOESM4_ESM.xlsx-SOX2_targets_enrichment-Unnamed_454
Caption: goal, we first performed enrichment analyses on the lists of the known targets of **4**  Supplemental data file 4. GO analyses of TFs KLF4, MITF, NR3C1, and SOX2. (XLSX 2673 kb)
Genes (11): ACOX1, DPEP3, EARS2, GNG13, KIF5A, MYF5, NRXN3, PRDX2, RAB7A, SGK1, ZNF706

Column: 427_2023_709_MOESM4_ESM.xlsx-SOX2_targets_enrichment-Unnamed_455
Caption: goal, we first performed enrichment analyses on the lists of the known targets of **4**  Supplemental data file 4. GO analyses of TFs KLF4, MITF, NR3C1, and SOX2. (XLSX 2673 kb)
Genes (11): CHGB, DDX21, DYNC1I2, EXT1, GSK3B, NCSTN, NDUFS6, NRTN, PCBP4, PSMD11, YAP1

Column: 427_2023_709_MOESM4_ESM.xlsx-SOX2_targets_enrichment-Unnamed_456
Caption: goal, we first performed enrichment analyses on the lists of the known targets of **4**  Supplemental data file 4. GO analyses of TFs KLF4, MITF, NR3C1, and SOX2. (XLSX 2673 kb)
Genes (11): BST1, CHD9, COX16, DDX17, FYTTD1, NDUFS5, PRDX1, RAG2, RRBP1, SATB1, ZNF704

Column: 427_2023_709_MOESM4_ESM.xlsx-SOX2_targets_enrichment-Unnamed_457
Caption: goal, we first performed enrichment analyses on the lists of the known targets of **4**  Supplemental data file 4. GO analyses of TFs KLF4, MITF, NR3C1, and SOX2. (XLSX 2673 kb)
Genes (11): ADD3, DERL1, IL6R, NDUFS4, POLA1, ST3GAL4, TCF7, USP33, WSB1, ZNF3, ZNF703

Column: 427_2023_709_MOESM4_ESM.xlsx-SOX2_targets_enrichment-Unnamed_458
Caption: goal, we first performed enrichment analyses on the lists of the known targets of **4**  Supplemental data file 4. GO analyses of TFs KLF4, MITF, NR3C1, and SOX2. (XLSX 2673 kb)
Genes (11): BLVRB, COX5A, CSTF1, HAL, IRAK1, LAMC1, MAPK9, NAPG, PLCG2, RGS6, RPL21

Column: 427_2023_709_MOESM4_ESM.xlsx-SOX2_targets_enrichment-Unnamed_459
Caption: goal, we first performed enrichment analyses on the lists of the known targets of **4**  Supplemental data file 4. GO analyses of TFs KLF4, MITF, NR3C1, and SOX2. (XLSX 2673 kb)
Genes (11): AKR1B10, CST3, CYTH4, HMOX1, LDB2, MVD, RPL23, RXRA, SH3GL2, TP53BP2, UBB

Column: 427_2023_709_MOESM4_ESM.xlsx-SOX2_targets_enrichment-Unnamed_460
Caption: goal, we first performed enrichment analyses on the lists of the known targets of **4**  Supplemental data file 4. GO analyses of TFs KLF4, MITF, NR3C1, and SOX2. (XLSX 2673 kb)
Genes (11): ASPNAT, DHX38, LEPROTL1, NUP88, RPL22, RXRA, TBL1X, TH, TMOD3, UBC, ZIC3
